Source: Rummagene, which extracts columns of genes from supplementary tables. Genes are given as human symbols even where the study used another organism, and not in the table's order.

Genes (15): ALDOB CCNA2 CRABP2 FABP5 H2BC17 H2BC7 H2BC9 IFI16 KIF2C LGALS1 MKI67 PFKP SARNP TOP2B WAS
Column: v1.xml-Table_1-Gene

Paper: PMC13798646
